Paper: PMC5559076
Source: Rummagene, which extracts columns of genes from supplementary tables. Genes are given as human symbols even where the study used another organism, and not in the table's order.

Column: pone.0183042.s005.xlsx-S3_Table-Table_S3_Coincident_genes_among_the_100_most_expressed_in_Adult_and_Neonate_platelets_in_A_B_combination_microarray_and_their_rank_in_each_type_of_sample
Caption: **S3 Table**  Coincident genes among the 100 most highly expressed in adult and neonatal platelets.Columns represented the A+B combination microarray signal expressed in Log2 and their rank at each developmental stage (neonate and adult), sorted by adult rank.(XLSX)  Click here for additional data file
Genes (76): ARPC1B, DYNLRB1, PTPRO, GNG11, HLA-B, HLA-C, ITM2B, PNN, H2BC12, ARHGDIB, CFL1, GP1BB, NRGN, PTMA, MMD, EIF1, ARL6IP5, H3C10, NAP1L1, DCAF6, HBG1, SRGN, NCOA4, VCL, TUBB1, EMC3, MAP3K7CL, H2AC6, NT5C3A, SPARC, ATP13A5, CD99, F13A1, TMSB4X, RGS10, PGRMC1, PRKAR2B, LIMS1, B2M, CAVIN2, SH3KBP1, ACTG1, HLA-A, RGS18, SERF2, H3-3A, TPT1, TAGLN2, FTH1, HNRNPA3, OAZ1, RAP1B, RPL41, HMGB1, HLA-E, ITGB1, RAB11A, UBC, PPBP, GAPDH, HBB, MYL6, MAX, GNAS, CCL5, BEX3, HBA1, PF4, ACTB, SAT1, UBB, OST4, GPX1, FTL, ACRBP, MLH3

Column: pone.0183042.s007.xlsx-S5_Table-Table_S5_Gene_list_representing_a_differential_expression_pattern_between_adult_and_neonatal_platelets
Caption: **S5 Table**  List of differentially expressed platelet genes throughout development.ANOVA results were filtered by more than 2-fold change and a significance level of p<0.05 between adults and neonatal platelets.(XLSX)  Click here for additional data file
Genes (178): CCNT1, ANAPC5, APOBEC3B, RBM26, SMC3, CRYM, EPB42, UQCRB, DNASE2B, HSPA5, TSPYL2, RPL36, NDUFS8, HNRNPM, DLGAP5, BZW2, ERV3-1, ALAS2, SRI, HSP90B1, HBG2, ACSBG1, DHX29, ABAT, EPB41, CELF1, RRM2, SNRPA1, ATP5ME, NUP153, WAPL, PSME4, SUGT1, SERPING1, TCF3, SP100, RPL5, ANKRD12, RREB1, CDK14, AMMECR1, LAMP5, RPL14, LRPPRC, RCN2, RPSA, MCUR1, CISD2, PPIG, DNAJA4, NUP50, U2SURP, FXR1, SLU7, ADGRG1, FRYL, RPL37, RPS4X, NOP58, RPS28, JUND, NEK6, KLHL42, MRPL57, RPL32, ABCC3, C1orf87, CSTF3, RPL22, RIMKLB, CTBP2, RPL18A, DENR, MYL4, IL13RA1, SAMD9, RRAGD, SCFD2, PANX1, E2F2, PSMB1, CTSB, GNAZ, RPS17, ZRANB1, HNRNPA2B1, ALG5, PSD3, SH3BP4, RPL36AL, CPT1A, NADK, SCAF8, ZBTB35, PSMA4, PRDX2, ATP1B1, SLC25A37, SNRPG, GGTA1, FKBP15, TFRC, ZFAND5, AHSP, UROD, MTF2, TAF1D, FAM20B, SRP19, PABPC3, LARP1, SPTA1, JMJD1C, GYPB, SLC25A38, NBEA, ENTPD6, USP31, NOP53, CA1, RFLNB, RPL37A, LYRM4, SLC4A1, SLC6A8, BPGM, NOL7, NRBF2, PPP4R2, SLC14A1, EIF4G3, CCNT2, ADD2, CLIC2, FOXP1, PXMP4, GNB5, RPL27, PPIB, HBZ, SERBP1, ZC3H15, CPEB2, CFAP97, RPS6, RPL34, CISH, BAMBI, RPL13, CDC34, TSPAN3, ANK1, RPL10A, CARD8, TLCD4, HSP90AA1, SELENBP1, PROSER2, LUC7L3, PIK3CG, SRP72, HES6, KCND3, PRR11, HBM, RALA, USP48, CENPF, RPL24, C16orf95, C22orf39, RAD23A, SOX4, NDUFAB1, GYPC, PTGR1, TSPAN33, MICAL2

Column: pone.0183042.s004.xlsx-S2_Table-Unnamed_1
Caption: **S2 Table**  The top 50p platelet genes most highly expressed in previous works by Gnatenko, McRedmond, and A+B microarrays and their rank in each array.Coincident genes in all microarrays are marked in bold.(XLSX)  Click here for additional data file
Genes (46): OAZ1, B2M, PRKAR2B, PTPRO, LIMS1, MYL6, DCAF6, PNN, TUBB1, SH3KBP1, ACTB, H2BC12, GP1BB, MMD, MAP3K7CL, F13A1, H2AC6, VCL, RPL41, RGS10, HLA-C, HLA-E, SPARC, PF4, OST4, SERF2, RGS18, GNAS, H3-3A, SRGN, ATP13A5, TAGLN2, NRGN, GNG11, NCOA4, UBB, FTL, NT5C3A, ITGB1, MFSD1, FTH1, CCL5, PPBP, HBB, TMSB4X, GPX1

Column: pone.0183042.s004.xlsx-S2_Table-Unnamed_3
Genes (48): UBB, EMC3, B2M, TAGLN2, GNAS, PF4, H3C10, SPARC, NRGN, H2BC21, GPX1, SERF2, RGS10, NCOA4, TMSB4X, UBC, HBB, ACTB, ARHGDIB, VCL, H2AC6, TPT1, MMD, PPBP, RAB11A, F13A1, DYNLL1, FTH1, OAZ1, H3-3A, HLA-C, PTPRO, SH3BGRL3, CCL5, GP1BB, H2BC12, CFL1, PNN, HLA-A, BEX3, FTL, GNG11, CD99, MAP3K7CL, RPL41, MYL6, MLH3, HLA-B

Column: pone.0183042.s004.xlsx-S2_Table-Unnamed_5
Genes (40): HBB, MYL6, PPBP, DYNLL1, HLA-C, TMSB4X, SPARC, ITGA2B, TLN1, PTMA, FTH1, B2M, TUBA4A, MMD, GNAS, H2BC21, CD99, NRGN, FLNA, PGRMC1, F13A1, CFL1, HLA-A, CCL5, NCOA4, ACTB, GP1BB, TAGLN2, ARPC1B, VCL, RPL41, CLU, CTSA, UBC, PF4, YWHAH, OAZ1, MYL9, HLA-E, MLH3

Column: pone.0183042.s004.xlsx-S2_Table-Unnamed_7
Genes (41): B2M, CD99, MYL12A, TOP3B, OAZ1, H2BC14, FTL, FLNA, RGS10, TAGLN2, H2AC18, GNAS, GPX1, F13A1, ACTB, NCOA4, PKM, TUBA4A, HLA-E, TLN1, ITGA2B, TMSB4X, SPARC, CLU, RPL41, PF4, PTMA, PGRMC1, GAPDH, HLA-C, H2AC20, PPBP, CCL5, H2AC6, UBC, FTH1, H3-3A, YWHAH, NRGN, MYL6, HBB
